Paper: PMC4197830
Source: Rummagene, which extracts columns of genes from supplementary tables. Genes are given as human symbols even where the study used another organism, and not in the table's order.

Column: gb-2014-15-6-r88-S1.xlsx-supplementary_table_2-Unnamed_12
Caption: We systematically investigated the pattern of genomic differentiation among 9**1**  Additional file 1This file contains supplementary Tables ST1 to ST4  Click here for file
Genes (376): ABCA12, ABCC11, ABCC4, ABL2, ABR, ACAD10, ACAP3, ACKR1, ACSBG2, ACSS1, ADAM12, ADAMTS19, ADAMTS2, ADCY2, ADCY7, ADGRB3, AFAP1L2, AGAP1, AGBL4, ALK, AMFR, ANKS1A, ANKS1B, ANO4, ANTXR1, AP5M1, APOL1, ARHGAP10, ARHGEF1, ARRDC4, ASAP3, ATP1A1, ATP6V1H, ATP8B1, ATP9B, ATXN1, AVEN, BACE2, BCAS3, BCO1, BICD1, BRF1, BSPH1, BTNL8, C13orf42, C16orf95, C1orf21, C2CD2, C2CD5, CACNA1D, CACNA2D3, CACNG4, CACNG7, CALD1, CALN1, CAMK2D, CBFA2T3, CCDC14, CCDC150, CCDC57, CCDC85A, CCSER1, CD226, CDH4, CDH7, CDK11B, CDK19, CELF6, CELSR1, CEP112, CIRSR, CLVS1, CNIH3, CNOT10, CNOT2, CNST, CNTNAP2, CNTNAP3B, CNTNAP4, COL27A1, COL4A4, COL6A5, CPLX2, CPNE4, CREB5, CSMD1, CTDP1, CTNNA3, CUX1, CYP26B1, CYP7B1, DBT, DCAF5, DDIT4L, DGKG, DLC1, DLG1, DLGAP3, DNAJB6, DNAJC1, DNM3, DOCK10, DOK5, DPP10, DPP6, DTNA, DYSF, EDAR, EGFLAM, EIF2S1, ENPP6, EPB41L3, EPHA6, EXOC4, EXOC6, EXOC6B, FAAH, FAM149A, FAM186A, FAM193A, FANCA, FARP1, FBXL17, FBXL7, FBXO31, FEZ1, FFAR4, FKBP1A, FMNL2, FOXP1, FRMD3, FRMD4B, FSTL5, GABPB1, GALNT13, GALNT2, GALNT5, GNAL, GNAT3, GNG7, GOLIM4, GPRC5D, GRB2, GRIA1, GRIK4, GRIN3A, GRM8, GSTCD, GSTM4, HBE1, HECTD4, HERC1, HERC2, HINT3, HIP1, HMCN1, HSDL2, HTRA1, HUNK, IFITM2, IKZF2, INTS4, IQCM, IRAG1, ITGB1BP1, ITPR1, KCNAB1, KCNIP4, KCNJ6, KCNK15, KCNK9, KCNMA1, KCNS3, KIAA1958, KLF12, KLRC2, KRTAP10-9, L3MBTL4, LDLRAD4, LEF1, LEPR, LMTK1, LONP2, LRFN2, LRMDA, LRP1B, LRRC4B, LRRC7, LRRC74B, LRRFIP1, LZTFL1, MACROD2, MAF, MAGI1, MAPK11, MBD5, MCM6, MCTP2, MECOM, MEF2C, METAP1, MFAP3, MFSD12, MIB2, MICU1, MKX, MORN2, MPP7, MROH2A, MTHFD1L, MTHFD2L, MUC13, MUC4, MVD, MYH15, MYLK4, MYO16, NAV2, NCAM1, NDST1, NECAB2, NECAP1, NELL1, NFASC, NLRP4, NOS1, NOX3, NPC1, NPLOC4, NPNT, NPSR1, NR5A2, NRG1, NRG3, NRXN3, NTN1, NUDT7, NUP58, NXNL2, OAF, OCA2, OPCML, OSBPL10, OTOF, PAK5, PARD3B, PASK, PCDH15, PCSK5, PDE1C, PDE4D, PDE7B, PDGFD, PDGFRL, PDHX, PDSS1, PDZK1, PGBD5, PHACTR3, PHF21B, PIEZO2, PLCB1, PPP4R3A, PRDX3, PRICKLE2, PRKCE, PRKG1, PRTG, PTK6, PTPRN2, RABGGTB, RAD18, RASGEF1C, RCBTB2, RCL1, RILPL1, RIMBP2, RMND5A, RORC, RRBP1, RSU1, RXFP1, RYR2, SCAI, SCAPER, SCARA5, SCN2A, SDK1, SELP, SEMA3E, SERINC5, SF1, SH3BP4, SHTN1, SIL1, SKP2, SLC17A8, SLC24A5, SLC25A23, SLC2A13, SLC30A9, SLC34A2, SLC35F3, SLC37A1, SLC39A11, SLC39A4, SLC45A2, SLC7A7, SLC9A3, SLC9A8, SMYD3, SNTG1, SPIN1, SPINK13, SPINT2, SPTBN1, SSC5D, ST8SIA1, STAG1, STIM1, SUCLG2, SULT2B1, SUMF1, SV2C, SYN2, SYNE1, SYT2, TATDN2, TBC1D13, TBC1D16, TBC1D4, TBCK, TENM2, TENM4, THAP4, TINAG, TLR1, TMEM106B, TMEM131, TMEM132D, TMEM178B, TMOD1, TOX3, TPRG1, TRAPPC9, TRIQK, TRPS1, TSHR, TSPAN8, TTC23, TWSG1, TYR, UBE2L3, UPK3B, USP32, USP7, VAV2, VCAN, VDAC3, VPS35L, VRK1, VWF, WDR72, WWOX, WWTR1, XKR6, ZC3H18, ZCCHC10, ZEB1, ZFPM2, ZMAT4, ZMYND15, ZNF106, ZNF365, ZNF804A, ZRANB3

Column: gb-2014-15-6-r88-S1.xlsx-supplementary_table_2-Unnamed_13
Caption: We systematically investigated the pattern of genomic differentiation among 9**1**  Additional file 1This file contains supplementary Tables ST1 to ST4  Click here for file
Genes (379): ABCA12, ABCC11, ABCC4, ABL2, ABR, ACACA, ACAD10, ACAP3, ACKR1, ACSBG2, ACSS1, ADAM12, ADAMTS19, ADAMTS2, ADCY2, ADCY7, ADGRB3, AFAP1L2, AGAP1, AGBL4, ALK, AMFR, ANKS1A, ANKS1B, ANO4, ANTXR1, AP5M1, APOL1, ARHGAP10, ARHGEF1, ARRDC4, ASAP3, ATP1A1, ATP6V1H, ATP8B1, ATP9B, ATXN1, AVEN, BACE2, BCAS3, BCO1, BICD1, BRF1, BSPH1, BTNL8, C13orf42, C16orf95, C1orf21, C2CD2, C2CD5, CACNA1D, CACNA2D3, CACNG4, CACNG7, CALD1, CALN1, CAMK2D, CBFA2T3, CCDC14, CCDC150, CCDC57, CCDC85A, CCSER1, CD226, CDH4, CDH7, CDK11B, CDK19, CELF6, CELSR1, CEP112, CIRSR, CLVS1, CNIH3, CNOT10, CNOT2, CNST, CNTNAP2, CNTNAP3B, CNTNAP4, COL27A1, COL4A4, COL6A5, CPLX2, CPNE4, CREB5, CSMD1, CTDP1, CTNNA3, CUX1, CYP26B1, CYP7B1, DACH1, DBT, DCAF5, DDIT4L, DGKG, DLC1, DLG1, DLGAP3, DNAJB6, DNAJC1, DNM3, DOCK10, DOK5, DPP10, DPP6, DTNA, DYSF, EDAR, EGFLAM, EIF2S1, ENPP6, EPB41L3, EPHA6, EPPK1, EXOC4, EXOC6, EXOC6B, FAAH, FAM149A, FAM186A, FAM193A, FANCA, FARP1, FBXL17, FBXL7, FBXO31, FEZ1, FFAR4, FKBP1A, FMNL2, FOXP1, FRMD3, FRMD4B, FSTL5, GABPB1, GALNT13, GALNT2, GALNT5, GNAL, GNAT3, GNG7, GOLIM4, GPRC5D, GRB2, GRIA1, GRIK4, GRIN3A, GRM8, GSTCD, GSTM4, HBE1, HECTD4, HERC1, HERC2, HINT3, HIP1, HMCN1, HSDL2, HTRA1, HUNK, IFITM2, IKZF2, INTS4, IRAG1, ITGB1BP1, ITPR1, KCNAB1, KCNIP4, KCNJ6, KCNK15, KCNK9, KCNMA1, KCNS3, KIAA1958, KLF12, KLRC2, KRTAP10-9, L3MBTL4, LDLRAD4, LEF1, LEPR, LILRA3, LMTK1, LONP2, LRFN2, LRMDA, LRP1B, LRRC4B, LRRC7, LRRFIP1, LZTFL1, MACROD2, MAF, MAGI1, MAPK11, MBD5, MCM6, MCTP2, MECOM, MEF2C, METAP1, MFAP3, MFSD12, MIB2, MICU1, MKX, MORN2, MPP7, MROH2A, MTHFD1L, MTHFD2L, MUC13, MUC4, MVD, MYH15, MYLK4, MYO16, NAV2, NCAM1, NDST1, NECAB2, NECAP1, NELL1, NFASC, NLRP4, NOS1, NOX3, NPC1, NPLOC4, NPNT, NPSR1, NR5A2, NRG1, NRG3, NRXN3, NTN1, NUDT7, NUP58, NXNL2, OAF, OCA2, OPCML, OSBPL10, OTOF, PAK5, PARD3B, PASK, PCDH15, PCSK5, PDE1C, PDE4D, PDE7B, PDGFD, PDGFRL, PDHX, PDSS1, PDZK1, PGBD5, PHACTR3, PHF21B, PIEZO2, PLCB1, PPP4R3A, PRDX3, PRICKLE2, PRKCE, PRKG1, PRTG, PTK6, PTPRN2, RABGGTB, RAD18, RASGEF1C, RCBTB2, RCL1, RILPL1, RIMBP2, RMND5A, RORC, RRBP1, RSU1, RXFP1, RYR2, SCAI, SCAPER, SCARA5, SCN2A, SDK1, SELP, SEMA3E, SERINC5, SF1, SH3BP4, SHTN1, SIL1, SKP2, SLC17A8, SLC24A5, SLC25A23, SLC2A13, SLC30A9, SLC34A2, SLC35F3, SLC37A1, SLC39A11, SLC39A4, SLC45A2, SLC7A7, SLC9A3, SLC9A8, SMYD3, SNTG1, SPIN1, SPINK13, SPINT2, SPTBN1, SRGAP2, SSC5D, ST8SIA1, STAG1, STIM1, SUCLG2, SULT2B1, SUMF1, SV2C, SYN2, SYNE1, SYT2, TATDN2, TBC1D13, TBC1D16, TBC1D4, TBCK, TENM2, TENM4, THAP4, TINAG, TLR1, TMEM106B, TMEM131, TMEM132D, TMEM178B, TMOD1, TOX3, TPRG1, TRAPPC9, TRIQK, TRPS1, TSHR, TSPAN8, TTC23, TWSG1, TYR, UBE2L3, UPK3B, USP32, USP7, VAV2, VCAN, VDAC3, VPS35L, VRK1, VWF, WDR72, WWOX, WWTR1, XKR6, ZC3H18, ZCCHC10, ZEB1, ZFPM2, ZMAT4, ZMYND15, ZNF106, ZNF365, ZNF804A, ZRANB3

Column: gb-2014-15-6-r88-S1.xlsx-supplementary_table_3-Unnamed_8
Caption: We systematically investigated the pattern of genomic differentiation among 9**1**  Additional file 1This file contains supplementary Tables ST1 to ST4  Click here for file
Genes (100): ABR, ACSL1, ACTR3B, ALCAM, ARHGAP8, ARHGEF10, ATE1, ATP7B, BAK1, BLTP3B, CAMK4, CCDC73, CDH2, CHCHD6, CNTNAP4, CRACD, CSMD1, CSRNP3, DCDC1, DGKB, DIP2A, DLG2, DNAH5, DNMBP, EIF2B5, ENG, ERBB4, EXD3, EYS, FAM193A, FAM81B, FILIP1, FMN2, FZD3, GATB, GLI2, GLIS3, GPC5, HECW1, HHAT, HOMER2, HS3ST5, IGLON5, KCNE4, KCNMB2, KIF13A, LRCH1, LRIT1, LVRN, MALRD1, MGAM, MMUT, MPP7, MROH6, MYO3B, NAV3, NID2, NOS1AP, NPRL3, NRXN1, NSG2, NTM, OPCML, PACRG, PARVB, PIK3AP1, RAB31, RAB39A, RALYL, RASA3, REPS1, RGS6, RGS8, RNF183, RPH3AL, SIMC1, SLC2A7, SLC36A3, SLC38A1, SLCO1B1, SMARCA2, SORCS1, SUMF1, SYN3, SYNJ2, TASP1, TBCD, TC2N, TENM3, TERT, THSD7A, TM4SF5, TMEM132B, TSHZ2, TTC7A, VPS13B, VWF, WDR64, ZFR2, ZNF385B

Column: gb-2014-15-6-r88-S1.xlsx-supplementary_table_3-Unnamed_9
Caption: We systematically investigated the pattern of genomic differentiation among 9**1**  Additional file 1This file contains supplementary Tables ST1 to ST4  Click here for file
Genes (100): ABR, ACSL1, ACTR3B, AGBL1, ALCAM, ARHGAP8, ARHGEF10, ATE1, ATP7B, BAK1, BHLHE40, BLTP3B, CAMK4, CCDC73, CDH2, CHCHD6, CNTNAP4, CRACD, CSMD1, CSRNP3, DCDC1, DGKB, DIP2A, DLG2, DNAH5, DNMBP, EIF2B5, ENG, ERBB4, EXD3, EYS, FAM193A, FAM81B, FILIP1, FMN2, FZD3, GATB, GLI2, GLIS3, GPC5, HECW1, HHAT, HOMER2, HS3ST5, IGLON5, KCNE4, KCNMB2, KIF13A, LRCH1, LRIT1, MALRD1, MGAM, MMUT, MPP7, MROH6, MYO3B, NAV3, NID2, NOS1AP, NPRL3, NRXN1, NTM, OPCML, PACRG, PARVB, PIK3AP1, RAB31, RAB39A, RALYL, RASA3, REPS1, RGS6, RGS8, RNF183, RPH3AL, SIMC1, SLC2A7, SLC36A3, SLC38A1, SLCO1B1, SMARCA2, SORCS1, SUMF1, SYN3, SYNJ2, TASP1, TBCD, TC2N, TENM3, TERT, THSD7A, TM4SF5, TMEM132B, TSHZ2, TTC7A, VPS13B, VWF, WDR64, ZFR2, ZNF385B

Column: gb-2014-15-6-r88-S1.xlsx-supplementary__table_4-Unnamed_8; gb-2014-15-6-r88-S1.xlsx-supplementary__table_4-Unnamed_9
Caption: We systematically investigated the pattern of genomic differentiation among 9**1**  Additional file 1This file contains supplementary Tables ST1 to ST4  Click here for file
Genes (9): BICD1, CCDC14, DNM3, FRMD3, FSTL5, GRIK4, MCM6, PLCB1, ZFPM2
